Paper: PMC11206663
Gene lists read by software from the paper's tables and supplementary files (Rummagene). Names were converted to human gene symbols, whatever the organism studied; row order is not kept.

Column: pharmaceuticals-17-00662.nxml-Table_2-Gene
Genes (11): PDGFA CCND1 EP300 TGFB1 EGFR STAT3 AKT1 MMP1 IGF1R TIMP1 VEGFA
